Gene lists read by software from the paper's tables and supplementary files (Rummagene). Names were converted to human gene symbols, whatever the organism studied; row order is not kept.

Genes (7): ATP2A2 CACNB2 CLCN3 GRIA1 GRIN2A SLC38A7 SRR
Column: fpsyt-08-00079.nxml--Schizophrenia_PGC

Paper: PMC5466972
